Paper: PMC9392594
Gene lists read by software from the paper's tables and supplementary files (Rummagene). Names were converted to human gene symbols, whatever the organism studied; row order is not kept.

Column: CIN2022-4350703.nxml--City_name
Caption: City A, and 273 valid questionnaires were recovered, with an effective rate of 85.31% (**Table 1**)  Survey data of 11 prefecture-level cities in province AC1C2C3C4C5C6C7C8C9C10C11
Genes (8): C12orf57, C2, C3, C4A, C5, C6, C7, C9
